Paper: PMC13725342
Gene lists read by software from the paper's tables and supplementary files (Rummagene). Names were converted to human gene symbols, whatever the organism studied; row order is not kept.

Column: cd-25-0886_table_s5_suppst5.docx-0-Unnamed_0
Genes (40): AMER1, ARID1A, ARID1B, ARID5B, ASXL1, CBFA2T3, CDKN2A, CDKN2B, CIC, CTNNB1, ELF3, EP300, EP400, FANCD2, HLA-C, INPPL1, JAK1, JARID2, KEAP1, KMT2B, KMT2C, KMT2D, KRAS, MEN1, MIDEAS, NF1, NSD1, PIK3CA, PRKDC, PTEN, PTPN13, PTPRT, RBM10, SMAD4, SMARCA4, STK11, TCF3, TP53, ZFHX3, ZFP36L2
